Paper: PMC3547888
Gene lists read by software from the paper's tables and supplementary files (Rummagene). Names were converted to human gene symbols, whatever the organism studied; row order is not kept.

Column: cam-6-457.nxml--Gene
Caption: these factors is that they are all activators of angiogenesis, wound healing or both (**Table 1**)  Table 1. Homeobox activators/repressors of vascularization/wound healingHox family genesHOXA3Pro-WHHOXA5HOXA9HOXB3HOXB5HOXB7HOXB9HOXB13HOXC8HOXD1HOXD3HOXD8HOXD10
Genes (13): HOXA3 HOXA5 HOXA9 HOXB13 HOXB3 HOXB5 HOXB7 HOXB9 HOXC8 HOXD1 HOXD10 HOXD3 HOXD8
